Paper: PMC9113293 (part 2 of 4)
Source: Rummagene, which extracts columns of genes from supplementary tables. Genes are given as human symbols even where the study used another organism, and not in the table's order.

Column: DataSheet_3.xlsx-Table_S3_MGCS1_del_genes-16q23_1
Genes (794): FBXL8 CTRB2 ITPRIPL2 ESRP2 TMEM114 TAF1C ARL2BP ABCC6 CCL17 EDC4 NPIPA7 BCKDK DHX38 SULT1A1 SYT17 ARMC5 RHOT2 ZNF689 SMIM22 SETD6 SRCAP METTL9 IFT38 SLC5A11 CYBA YPEL3 KLHDC4 SLC12A4 MEFV RHBDF1 UMOD TBX6 GSPT1 MPV17L APOBR ARL6IP1 CIAO3 LMF1 PSMB10 CIAO2B HSDL1 CHST6 CETP TRIM72 IRX6 ZNF785 DPEP3 HSD11B2 KDM8 PHKB NFAT5 TERF2 CTF1 ZC3H7A POLR3E TSNAXIP1 MT1G MRPS34 E4F1 TMC7 IGFALS CDR2 NPIPA1 OR1F1 HERPUD1 THUMPD1 MMP25 KATNIP BRICD5 PIGQ IL21R CEMP1 ANTKMT WDR59 SNN MT3 MARVELD3 KRABD5 SSTR5 TP53TG3D AXIN1 ZNF843 ZNF263 ZNF688 MAP1LC3B CA7 CDH5 CKLF IRX5 ACSM2A FTO AKTIP ZNF276 GLG1 BFAR PDXDC1 CBLN1 RAB40C UBN1 HIRIP3 FA2H PGP ADGRG5 PGAP6 NDUFAB1 MARF1 CHD9 UBFD1 PDPR NPIPB5 TRAP1 PKMYT1 NOB1 RMI2 MRPL28 TP53TG3C PRSS21 COX6A2 DPEP1 MMP2 C16orf46 CFAP263 VKORC1 CEP20 ARHGDIG CIITA GNPTG CHMP1A RSL1D1 BOLA2 HP DNASE1 GPRC5B ITGAL FAM234A CENPT LPCAT2 CLEC18B AHSP PRSS41 ZNF75A NPRL3 FBXL16 DBNDD1 RPL3L CFDP1 LAT NETO2 ATXN1L DEXI TERB1 ANKS4B CRAMP1 TANGO6 PSKH1 TNRC6A ABCC12 LITAF NOMO3 PRRT2 MPG ERN2 BANP METRN ADGRG3 ZNF200 SGF29 BCO1 ZKSCAN2 NOMO1 CMIP HBA2 TPSAB1 TMEM219 ZFPM1 UBALD1 VPS35L TELO2 FOXC2 NUDT16L1 PAGR1 BBS2 MT4 NDRG4 HS3ST6 GTF3C1 PARD6A EIF3CL CHP2 ZNF597 KIF22 EEF2K WDR90 ZP2 ZG16 GDE1 KCNG4 ZNF764 CES1 TOX3 OTOA CASKIN1 HBZ DNAAF1 CORO1A CDYL2 SLX1B PAQR4 NOL3 FBXO31 TP53TG3B NPIPB3 CCDC102A NPIPB8 ZNRF1 CES4A TBL3 C16orf86 IL34 CALB2 PSME3IP1 GOT2 WFDC1 CORO7 PDF N4BP1 TPSB2 POLR2C NME4 MT1A TMEM231 MLST8 PRKCB GSE1 GLIS2 ZFP1 ACSM3 TMEM170A VWA3A HAPSTR1 CKLF-CMTM1 HYDIN NTAN1 SHCBP1 LRRC36 TEDC2 C16orf95 ZC3H18 CFAP119 CDH16 COG8 TPSD1 LDAF1 KIAA0513 DECR2 OSGIN1 NPIPA2 TEKT5 TSR3 SPSB3 SULT1A2 MYL11 GPT2 ZNF646 ERCC4 IL17C FAHD1 SALL1 PALB2 MC1R RNF151 TK2 UBE2I MMP15 IST1 MAZ ABCA3 EMC8 CIBAR2 BCL7C ELMO3 SPN NPIPB11 GREP1 ACD VPS35 TPSG1 PRSS53 PAM16 FOXF1 NPIPB6 NTN3 PLA2G10 EIF3C ZDHHC7 ARHGAP17 RNF166 HAS3 PLLP CA5A PARN RAB26 SDR42E1 FLYWCH1 MT1F MT1M ALG1 INO80E QPRT ZNF48 CTRB1 CHTF18 PRDM7 PRR35 NRN1L POLR3K GFOD2 CBFB JPH3 EARS2 PRSS36 CTRL PRM1 CLEC18A KLHL36 CRYM CMTM4 ZNF174 TAOK2 NDE1 ZNF213 FBXL19 RANBP10 SEC14L5 MT1X CDH13 ZNF23 CCL22 CDH11 EXOSC6 SNTB2 MSLN COQ9 TBC1D10B NAA60 IRX3 KIFC3 ABCC1 PMM2 RIPOR1 WWP2 MON1B LCAT STX1B PRR14 COG4 ZNF598 NHERF2 PDILT ADGRG1 TUFM CDH15 WFIKKN1 TGFB1I1 ST3GAL2 TMEM204 MYLK3 JMJD8 CACNG3 HSD17B2 TPPP3 CCDC154 CRISPLD2 CHST4 ITGAM GCSH HSF4 BOLA2B NOMO2 IL27 NIP7 RBL2 SEPHS2 CDT1 LDHD USP31 ALDOA NUTF2 SMG1 MT1B NPIPB4 KCTD13 GDPD3 MOSMO OGFOD1 TCF25 AARS1 ZG16B ADCY9 CES5A EMP2 SNAI3 ACSF3 GAN IFT140 DDX28 TERF2IP PRMT7 CNEP1R1 KARS1 FUS RBBP6 NECAB2 AGRP TBC1D24 MRTFB ZFHX3 PRM3 CTCF PKD1L2 TSC2 NKD1 DCTN5 ZSCAN32 TNP2 UNKL COX4I1 CLEC18C PLA2G15 CNGB1 KCTD19 HPR CCDC78 BEAN1 PLEKHG4 CHTF8 TMC5 CDH8 CORO7-PAM16 XPO6 PABPN1L PRSS54 DDX19B LYRM1 VASN CSNK2A2 GALNS SLC12A3 HSBP1 ABCC11 NOXO1 STX4 SBK1 KNOP1 SF3B3 IL32 DRC4 RGS11 HAGHL BICDL2 PLCG2 PLK1 MBTPS1 SRRM2 PYDC1 ITFG1 ZNF778 SULT1A3 FBRS XYLT1 ENKD1 GFER CX3CL1 GNG13 ZNF267 CENPN MSRB1 COQ7 DNAH3 HS3ST4 CACNA1H HS3ST2 SYNGR3 SLC7A6 PSMD7 MTSS2 CMTM2 SLX1A ZNF768 PRM2 HMOX2 FOXL1 SPG7 MEAK7 ATP6V0C RNF40 GP2 TP53TG3 RFWD3 PRSS8 BRD7 BCAR1 TUBB3 NUPR1 MAF PHKG2 ADCY7 SLC5A2 RHBDL1 RRN3 ORC6 TAT NPIPB9 ZNF469 CCNF ZDHHC1 AMDHD2 TLCD3B TP53TG3F MLYCD RSPRY1 MAPK8IP3 SLC6A2 CMTM3 UTP4 CD2BP2 TXNDC11 NUDT21 TXNL4B CAPN15 CDH1 C16orf54 CDH3 FHOD1 VPS9D1 HAGH NFATC3 DNASE1L2 EME2 PHAF1 PRSS33 DCTPP1 WDR24 BMERB1 SPNS1 C16orf90 SHISA9 NTHL1 CLDN9 EEF2KMT USB1 NSMCE1 MPHOSPH6 ZNF629 PTX4 CLDN6 CTU2 SRL EXOC3L1 RPL13 C1QTNF8 IGSF6 PKD1L3 NOD2 COG7 ANKS3 SNX29 PYCARD NDUFB10 ZNF423 DOC2A NUBP2 SOX8 SNX20 SLC38A8 RAB11FIP3 SETD1A GRIN2A HDIP1 ADAT1 CLMB MATCAP1 SPATA2L ZNF319 TMEM208 ITGAX SLC7A6OS ZSCAN10 RPS2 SYCE1L PIEZO1 CAPNS2 BOLA2-SMG1P6 ZFP90 DPEP2 VAT1L GABARAPL2 CYLD CD19 RNPS1 TMEM186 THAP11 NLRC5 SLC9A5 FIMP1 HBM NPIPA5 ORAI3 RPGRIP1L TNFRSF17 TP53TG3E PDPK1 CARMIL2 CARHSP1 CPNE2 NUP93 UQCRC2 CES2 DNAJA3 NHLRC4 PMFBP1 CFAP20 NUBP1 SH2B1 VAC14 ADAMTS18 HEATR3 PPL SIAH1 CPPED1 CLEC3A SOCS1 KREMEN2 GLYR1 CMTR2 ZNF205 NUDT7 SPATA33 C16orf78 MT2A SLX4 ZNF821 ZNF668 HBQ1 GGA2 DHODH FANCA MTHFSD C16orf82 CBFA2T3 MAPK3 NLRC3 NMRAL1 E2F4 IL4R RABEP2 ATMIN HSD3B7 DNAJA2 MCRIP2 ATXN2L ANKRD11 ZNF19 TMEM265 CMC2 AP1G1 TENT4B USP10 KATNB1 CLEC19A ITGAD USP7 NAGPA TFAP4 LUC7L SEZ6L2 NPIPB15 METTL22 PDIA2 MVD PHLPP2 C16orf89 NME3 KCTD5 SLC7A5 RUSF1 CMTM1 AQP8 NQO1 OR2C1 MVP TRADD GINS3 LCMT1 ABAT RPS15A PRSS27 HCFC1R1 CYB5B ELOB CNTNAP4 PKD1 RRAD TRAPPC2L DRC7 DCUN1D3 ACSM5 ASPHD1 MGRN1 NFATC2IP IRF8 NPW SCNN1G PRSS22 GSG1L TIGD7 WWOX HBA1 SLC22A31 ROGDI ATP2C2 DNAAF8 DEF8 NPIPA3 CHST5 ZCCHC14 CCP110 LONP2 SPMIP8 RPUSD1 FCSK THOC6 CIAPIN1 CLEC16A METTL26 STUB1 SNRNP25 DYNC1LI2 ZNF500 PDZD9 TVP23A MEIOB CDIP1 IQCK CNOT1 GINS2 RBFOX1 B3GNT9 ATP2A1 CDIPT SLC38A7 CLN3 DOK4 NAE1 CES3 MT1E ERI2 SCNN1B SMPD3 ZNF747 ZNF771 APRT ACSM2B TNFRSF12A CLCN7 C16orf96 GNAO1 MYH11 FLYWCH2 ATP6V0D1 COTL1 PDP2 CREBBP GPR139 ECI1 UQCC4 VPS4A BAIAP3 ADAD2 DYNLRB2 MT1H SPIRE2 AMFR ATF7IP2 ACSM1 CDK10 KAT8 TMED6 MLKL DUS2 TRAF7 DDX19A CPNE7 PPP4C

Column: DataSheet_3.xlsx-Table_S3_MGCS1_del_genes-21q22_3
Genes (219): KRTAP25-1 CCT8 RBM11 KRTAP20-3 PWP2 PTTG1IP HEMK2 TPTE SAMSN1 TIAM1 SH3BGR KRTAP22-1 KRTAP13-3 URB1 TFF2 TMPRSS2 SCAF4 IFNAR2 TRAPPC10 AGPAT3 DOP1B GART KRTAP6-1 DONSON MX1 PAXBP1 KRTAP21-3 KRTAP12-2 KRTAP10-5 PDE9A ITGB2 NDUFV3 BACE2 RUNX1 KRTAP8-1 MIS18A LOC102723475 CXADR SETD4 IGSF5 CHODL LRRC3 JAM2 COL18A1 NRIP1 KRTAP10-11 S100B KRTAP6-3 POTED TTC3 BTG3 GRIK1 KRTAP10-10 POFUT2 KCNE2 KRTAP19-7 RRP1B KRTAP13-1 ATP5PO KRTAP19-4 SOD1 WDR4 CBR1 USP16 DNAJC28 PIGP CFAP410 KCNE1 SYNJ1 IFNAR1 NCAM2 SMIM11 SPATC1L KRTAP10-4 KRTAP10-3 EVA1C EPCIP KRTAP22-2 TMPRSS3 CLDN14 RWDD2B MRAP HUNK KRTAP19-3 PFKL ICOSLG KRTAP20-4 RSPH1 ERVH48-1 BAGE3 KRTAP19-8 SLC19A1 CRYZL1 APP COL6A2 PRDM15 CLDN17 C21orf91 KRTAP19-5 HSF2BP SLC5A3 BAGE4 CSTB MORC3 KRTAP10-2 IFNGR2 LSS TSPEAR MCM3AP U2AF1 KRTAP24-1 LOC102724428 LCA5L SLX9 GABPA COL6A1 KRTAP20-2 KRTAP13-2 CLIC6 SUMO3 ABCG1 KRTAP10-7 PKNOX1 KRTAP12-3 MRPL39 BACH1 KRTAP23-1 KRTAP10-1 TRPM2 ERG PCNT KRTAP11-1 GET1-SH3BGR KRTAP21-1 ZBTB21 PCBP3 BRWD1 ATP5PF DNMT3L UBASH3A KRTAP19-1 ADARB1 IL10RB RIPK4 PSMG1 DYRK1A HSPA13 KRTAP12-4 OLIG1 LOC102724652 KRTAP6-2 DSCAM UBE2G2 SIM2 ADAMTS1 RIPPLY3 KRTAP19-6 SON KRTAP27-1 TCP10L KRTAP26-1 UMODL1 C21orf140 USP25 LIPI KRTAP7-1 SLC37A1 KRTAP20-1 ETS2 SIK1 KCNJ6 CBS PCP4 KRTAP19-2 CFAP298 TFF1 B3GALT5 KRTAP10-6 RRP1 AIRE KRTAP10-8 C2CD2 GET1 KRTAP10-9 MRPS6 KRTAP13-4 TFF3 CYYR1 RCAN1 VPS26C CRYAA KRTAP15-1 LTN1 ADAMTS5 YBEY KRTAP12-1 HLCS PRMT2 DIP2A TMPRSS15 OLIG2 PDXK FTCD KRTAP10-12 LOC102724594 C21orf58 KRTAP21-2 CHAF1B BAGE KCNJ15 MX2 CBR3 ITSN1 CLDN8 FAM3B MAP3K7CL HMGN1 GATD3 TMEM50B

Column: DataSheet_3.xlsx-Table_S3_MGCS2_amp_genes-5q35_3
Genes (77): GFPT2 HNRNPAB ZFP62 PDLIM7 CANX MAML1 CLTB ZNF879 ZFP2 MGAT1 DBN1 NOP16 EIF4E1B ARL10 NSD1 CDHR2 ADAMTS2 N4BP3 SNCB SLC34A1 KIAA1191 RNF130 UNC5A TBC1D9B ZNF346 PFN3 B4GALT7 RGS14 FLT4 OR2Y1 SCGB3A1 RAB24 ZNF454 HNRNPH1 CNOT6 FAF2 DOK3 GRK6 FGFR4 GPRIN1 RASGEF1C TMED9 RMND5B HIGD2A CPLX2 PRELID1 HK3 BTNL8 GMCL2 MAPK9 MRNIP PRR7 LTC4S ZNF354C ZNF354B THOC3 CLK4 ZNF354A CBY3 SIMC1 SQSTM1 LMAN2 FAM193B DDX41 PHYKPL GRM6 F12 RNF44 PROP1 MXD3 COL23A1 NHP2 FAM153A MGAT4B UIMC1 TSPAN17 RUFY1

Column: DataSheet_3.xlsx-Table_S3_MGCS2_amp_genes-8q24_3
Genes (159): KHDRBS3 LRATD2 ANXA13 ZFP41 PTK2 BOP1 OC90 NTAQ1 MROH1 HSF1 ZNF696 PHF20L1 CYRIB DSCC1 GLI4 FAM91A1 OPLAH FAM135B LY6D GPAA1 NSMCE2 HGH1 GSDMD CCDC166 TATDN1 ARHGAP39 C8orf76 ZNF250 JRK SLURP1 FBXL6 EXOSC4 SACK1A ZHX2 C8orf82 CHRAC1 SCRT1 TSNARE1 SACK1H SLC39A4 GPT FER1L6 ATAD2 TMEM65 COMMD5 LY6E GPR20 SLC45A4 EFR3A DGAT1 ZNF623 KCNQ3 MAPK15 TMEM71 IQANK1 PPP1R16A ST3GAL1 ZNF34 RHPN1 ZNF707 ZNF572 PUF60 COL14A1 CYP11B2 ZNF16 GFUS NDRG1 LY6H CYP11B1 ADCK5 KIFC2 AGO2 MAL2 TAF2 DERL1 GML POU5F1B TNFRSF11B TRIB1 EEF1D TG SPATC1 RECQL4 LYPD2 CCN4 MRPL13 GSDMC MTSS1 ADCY8 CPSF1 LRRC24 PLEC NAPRT KCNK9 VPS28 ZNF7 PSCA MYC WASHC5 TONSL ZHX1 ZHX1-C8orf76 GPIHBP1 SCX C8orf33 RPL8 PARP10 SHARPIN ENPP2 TIGD5 MROH5 ZNF517 MAF1 FBXO32 TRAPPC9 NRBP2 ZNF251 LY6K EXT1 SLC33A2 HAS2 FOXH1 DNAAF11 DEPTOR NDUFB9 TBC1D31 SLA COLEC10 CYC1 THEM6 SNTB1 SLC52A2 ZFAT MTBP EPPK1 ZC3H3 MAFA ZFTRAF1 KLHL38 LYNX1 PYCR3 TOP1MT PTP4A3 SAMD12 TYW2 CATSPERQ ARC COL22A1 MROH6 SCRIB GRINA WDR97 ASAP1 LRRC14 ADGRB1 SQLE DENND3 HHLA1 RNF139

Column: DataSheet_3.xlsx-Table_S3_MGCS2_amp_genes-1q21_3
Genes (481): ENSA LCE3D PRR9 THEM5 TDRD10 OR6P1 NUF2 LY9 PPOX CFAP141 PFDN2 SHC1 S100A11 SPRR2F MTX1 BLZF1 PGLYRP4 PGLYRP3 RORC YY1AP1 VPS72 SELP S100A8 OR10J1 PMF1-BGLAP JTB SEMA4A MAEL DDR2 OR6K6 THEM4 OR10X1 RIT1 LCE5A LCE2B LRRC71 MRPL9 COPA NBPF12 MEX3A DCAF8 LCE4A GORAB CD1C C1orf226 SH2D1B TMEM79 CD160 DUSP23 PIP5K1A EFNA3 METTL18 MTMR11 LMNA PRRX1 ALDH9A1 DEDD FCGR3B PEAR1 FCRL5 HAPLN2 SLC50A1 HCN3 KIAA0040 H2AC20 ARNT BCL9 TAGLN2 MEF2D IVL OR10K1 CASQ1 PI4KB TPM3 S100A7A FCGR1A PSMB4 LRRC52 IQGAP3 CELF3 LCE6A CACYBP GLMP CD84 NOS1AP GATAD2B OLFML2B SPRR2E VPS45 XCL2 H4C14 SLC39A1 FLG2 APCS MPZL1 FCRLB CRCT1 SPRR3 ATP1A2 NIT1 MYOC ETV3L CGN CREG1 NOTCH2 H3C15 FMO2 NBPF8 TARS2 LMX1A SHE PRPF3 CD1B SF3B4 SELENBP1 POGK S100A2 ARHGEF11 RPTN PKLR MINDY1 DPT APH1A NES SPRR2B OR10T2 S100A12 CFAP126 TNFSF4 BCAN FCRL3 PRKAB2 FCRL4 S100A5 CREB3L4 PRCC MPC2 ANP32E GON4L PBXIP1 RABGAP1L PIAS3 S100A14 UHMK1 SEMA6C SLAMF9 CCDC181 MUC1 NDUFS2 PLEKHO1 ANKRD45 IGSF8 LCE3C LAMTOR2 SERPINC1 CCDC190 LCE3A SPRR2A TDRKH SELL LCE2A ITLN1 S100A9 H3C13 POLR3C BOLA1 DENND4B S100A10 ATP1A4 VHLL GABPB2 OR10K2 OR10J5 LCE3E HSPA6 H2BC18 TNFAIP8L2-SCNM1 FMO3 POLR3GL FCGR3A FLAD1 EFNA4 PPIAL4E CD1A VANGL2 MRPL24 CDC42SE1 TOMM40L H2BC21 KCNJ9 MGST3 LCE1D ACKR1 CRP METTL25B MSTO1 MRPS21 CHTOP RUMY4 ATF6 ECM1 NME7 DPM3 SLC27A3 RUMY3 SLAMF1 ANKRD35 PBX1 NBPF11 FCRL1 HORMAD1 UFC1 VSIG8 ITLN2 RNF115 RUMY2 NECTIN4 ILDR2 RGS4 SUCO B4GALT3 PMF1 LENEP CIART NBPF9 C1orf54 OR6K2 TIPRL HYDIN RBM8A ZBTB7B FCRL2 OTUD7B NUDT4B SDHC PIGC PYHIN1 FCER1G SPRR1B S100A7 ARHGEF2 APOA2 LINGO4 LCE2C IGSF9 GPR161 F5 TXNIP INSRR CD5L RIIAD1 PPIAL4C IL6R TRIM46 LCE1C KPRP SPRR4 TBX19 FDPS FMO4 KHDC4 CTSS RXRG TCHH FCGR2A S100A4 UBE2Q1 NHLH1 SSR2 FCGR2C COP1 LCE1E H2AC21 FMO5 SPRR1A S100A6 NAXE OR10R2 FAM78B CERS2 FCER1A CRNN ITGA10 OAZ3 ATP8B2 SMG5 ZNF687 TIPE2 THBS3 BNIPL TTC24 KLHDC9 ASH1L CRTC2 POU2F1 SCAMP3 UBQLN4 SLC19A2 OR6N1 GJA8 METTL13 SEC22B FIRRM ADAMTSL4 RHBG RXFP4 SLAMF6 SNX27 UCK2 PAQR6 SNAPIN RPS27 VAMP4 SELE HDGF LCE2D PPIAL4G PSMD4 PEA15 NBPF20 TUFT1 KIRREL1 MLLT11 RGS5 GJA5 GOLPH3L S100A16 CD244 PEX11B ATP1B1 PRUNE1 PPIAL4D AQP10 RC3H1 SPRR2D TNFSF18 SRGAP2B SRGAP2C CTSK SETDB1 NR1I3 FLG UBAP2L SLAMF7 NCSTN H2AC18 PIGM GPATCH4 CD1E S100A3 SMCP CRABP2 DCAF6 LTAP1 DCST2 LCE1B NBPF14 TCHHL1 RAB25 ARHGAP30 PDZK1 S100A1 CLK2 CD48 ANKRD34A POU5F1B AIM2 TMOD4 FASLG KRTCAP2 SPATA46 SYT11 FCRLA SCNM1 UAP1 CADM3 KPLCE OR6Y1 CD1D CA14 NBPF10 CD247 ILF2 CFAP45 SFT2D2 F11R OR10Z1 BGLAP CKS1B USP21 MNDA DCST1 OR6K3 FCRL6 TADA1 EFNA1 NTMT2 ANXA9 PRDX6 PCP4L1 RUSC1 GPHRB C1orf56 RPRD2 ADAR LYSMD1 MCL1 MPZ ACP6 TNR RFX5 PDE4DIP ADAM15 CCT3 MRPS14 SPTA1 HJV C2CD4D FMO1 OR6N2 TSACC SH2D2A RCSD1 DARS2 SLAMF8 ZBTB37 CENPL NUDT17 LCE3B ADCY10 POGZ DAP3 DUSP12 PYGO2 LELP1 TNN MROH9 ADAMTS4 KLHL20 NBPF15 S100A13 TSTD1 NUP210L KCNN3 LCE1A GBA1 CHD1L PRRC2C KIFAP3 DNM3 XCL1 SCYL3 C1orf105 HSD17B7 SLC9C2 IFI16 PEX19 KCNJ10 ENTREP3 SLC25A44 NTRK1 PPIAL4A TMCO1 RAB13 SV2A ISG20L2 USF1 NPR1 GPR52 PMVK GPHRA FCGR2B INTS3 LIX1L SPRR2G CHRNB2 HRNR HAX1 GPA33 ETV3 LCE1F

Column: DataSheet_3.xlsx-Table_S3_MGCS2_amp_genes-3q12_1
Genes (6): FILIP1L CMSS1 TOMM70 TBC1D23 NIT2 LNP1

Column: DataSheet_3.xlsx-Table_S3_MGCS2_amp_genes-4q32_1
Genes (9): ETFDH SPMIP2 TMEM144 RAPGEF2 GASK1B C4orf46 FNIP2 PPID RXFP1

Column: DataSheet_3.xlsx-Table_S3_MGCS2_amp_genes-5q31_1
Genes (452): RACK1 FABP6 TCF7 PCDHGC5 HNRNPH1 RASGEF1C SPDL1 OR2Y1 PCDHGA6 ANKHD1 HK3 CBY3 PCDHGA11 PCDHGA10 HNRNPA0 DCANP1 BTNL8 MACROH2A1 CD74 SMIM3 GMCL2 LARP1 WWC1 KCNIP1 ADRA1B SRA1 FAM53C TRIM41 MEIKIN ATOX1 EBF1 PCDHB10 TXNDC15 RAPGEF6 THG1L ZNF354C GFRA3 FBXW11 CAMLG IL12B FAF2 TIFAB PITX1 EFCAB9 PCDHB8 PCDHA11 PCDHGA3 C1QTNF2 OR2V1 FGF18 SLC26A2 APBB3 FAM114A2 ZFP62 TSPAN17 SAP30L MYOT ZNF879 CDHR2 PCDHA6 PANK3 OR2V2 NEUROG1 SH3PXD2B ERGIC1 HINT1 GPX3 BTNL3 SPMIP10 KDM3B PCDHGB4 SEC24A GEMIN5 HAVCR2 FBXO38 NMUR2 AFF4 ATP6V0E1 CYFIP2 ZNF354B CTXN3 ABLIM3 ZNF454 PKD2L2 CXCL14 ETF1 GRK6 C5orf15 PROP1 SIMC1 UQCRQ PCDHA4 NKX2-5 SAR1B UBE2D2 STK10 PCDHB15 ZFP2 DCTN4 LMNB1 DRD1 SH3TC2 PCDHGA5 SOWAHA RNF44 TTC1 GABRP SPARC DNAJC18 LEAP2 C5orf52 PRRC1 PCDHB6 RNF145 SLC22A5 GRM6 CDC25C SNCB RMND5B STK32A CCDC69 GARIN3 F12 PPARGC1B FGFR4 TIGD6 PCDHB3 KCTD16 PCDHA13 JAKMIP2 PHAX PCDH1 SCGB3A2 CCNI2 NUDCD2 SLIT3 HTR4 PCDHGC4 KIAA1191 PCDH12 RANBP17 PDLIM7 AFAP1L1 ARHGAP26 HAVCR1 RARS1 HMMR TBC1D9B HDAC3 DBN1 STING1 SHROOM1 UNC5A ARAP3 SLC12A2 PPP2R2B NDST1 BRD8 PCDHAC2 RBM27 WDR55 SLC36A1 LARS1 GABRA6 FNDC9 SLC36A3 SPINK6 TMED9 IK CSF1R TGFBI STC2 CDC42SE2 MATR3 SKP1 HIGD2A PCDHGA12 C5orf63 SPINK9 C5orf58 DIAPH1 KIF20A CD14 SFXN1 FAT2 CCNJL MED7 C5orf47 ECSCR HARS2 IL5 ANKHD1-EIF4EBP3 PFN3 PFDN1 KLHL3 HSPA9 SPINK14 CCNG1 PCDHAC1 PCDHA10 FAXDC2 CSNK1A1 PSD2 SLC36A2 RNF130 SPINK13 SPATA24 IL17B PDE6A DOCK2 XTBD1 EGR1 RELL2 PCDHGB2 GRPEL2 PCDHB2 UBE2B PRR7 CATSPER3 GRIA1 HMHB1 PCDHA8 C5orf24 HAND1 MZB1 UIMC1 TENM2 SPINK7 CPEB4 TIMD4 PCDHB14 EIF4E1B PURA SQSTM1 VDAC1 PCDHA7 ZCCHC10 HSPA4 SLC6A7 GALNT10 PCDHGB1 PCDHGC3 PCDHGB5 IGIP FBN2 SOX30 ZBED8 ISOC1 SYNPO PCDHGA4 FLT4 PCDHA12 GRXCR2 GABRG2 CXXC5 CHSY3 PCDHA1 FBLL1 ADRB2 LRRTM2 MSX2 PDGFRB MAT2B HARS1 BNIP1 FAM153A LCP2 PRELID1 PLAC8L1 PCDHB5 MINAR2 N4BP3 LSM11 ALDH7A1 GABRA1 ZNF300 RPL26L1 PCDHB9 SH3RF2 TMCO6 PDLIM4 UBLCP1 TRPC7 CLK4 GPRIN1 PCDHB4 PCDHGB7 PCDHB7 KIF4B DPYSL3 MFAP3 NME5 PCDHB11 PCDHGA7 TRIM7 SLC25A2 MGAT1 G3BP1 NSD1 CLINT1 GNPDA1 SIL1 HNRNPAB TCOF1 CDX1 PCBD2 PPP1R2B TAF7 HBEGF FSTL4 MRNIP SLC4A9 PCDHB12 GPR151 GLRA1 ADAMTS19 LTC4S IRGM LYRM7 CAMK2A GFPT2 PPP2CA PCDHB1 ADAM19 NOP16 GDF9 TRIM52 DND1 PCYOX1L CDC23 NRG2 NDUFA2 UBTD2 POU4F3 NPM1 CYSTM1 PCDHGA1 MRPL22 MXD3 IRF1 REEP2 WNT8A PTTG1 CPLX2 SPINK1 ATP10B RAB24 ACSL6 PCDHA5 FAM13B PCDHGB6 FCHSD1 MGAT4B FAM193B LMAN2 PCDHB13 PCDHB16 PHYKPL CREBRF OR4F29 ITK DDX46 GM2A PCDHA3 SGCD OR4F16 DELE1 ANXA6 COL23A1 DOK3 HRH2 INSYN2B CCDC192 PCDHA9 SLC23A1 NHP2 FOXI1 SPOCK1 SLC25A48 BTNL9 TNIP1 CSF2 NR3C1 KCNMB1 SLC27A6 RNF14 ARL10 SLC22A4 PWWP2A PRELID2 P4HA2 RPS14 MEGF10 ZNF354A DDX41 MAML1 MYOZ3 NEURL1B SPINK5 YIPF5 ZMAT2 JADE2 PAIP2 PCDHGB3 SCGB3A1 RGS14 GABRB2 SLC34A1 CANX RBM22 NIPAL4 SLC35A4 THOC3 CDKL3 ARSI CNOT8 ARHGEF37 EIF4EBP3 PCDHGA9 MAPK9 NDFIP1 ADAMTS2 PCDHGA8 IL9 C5orf46 FNIP1 ZNF346 RUFY1 IL3 HMGXB3 PCDHA2 BOD1 CLTB PROB1 DUSP1 LECT2 IL13 FGF1 RAD50 CTNNA1 CNOT6 KIF3A TLX3 SPRY4 NSG2 TCERG1 SMIM23 IL4 B4GALT7 SMAD5 PCDHGA2 SLU7

Column: DataSheet_3.xlsx-Table_S3_MGCS2_amp_genes-7p22_2
Genes (865): SMIM30 KRABD3 PRSS37 AHCYL2 CLEC2L UPK3B PON2 LAMB4 ZMIZ2 MPLKIP CCM2 GTF2IRD2 IGFBP1 NUPR2 LOC102725191 TRIM73 ABCB4 FGL2 AKAP9 GPR141 RELN TRIM74 HECW1 CNOT4 PPP1R17 AOAH PRKRIP1 IQCE YWHAG STEAP1B OGDH GTPBP10 MINDY4 OR2A7 RNF133 HYCC1 GLCCI1 LRRN3 POMZP3 DOCK4 LMBR1 CHLSN AGR3 HOXA7 CASP2 TMEM270 CARD11 SH2B2 WNT2 OR2A2 ZDHHC4 CDK5 GIMAP7 METTL27 ANKIB1 ETV1 PILRA SCIN HTR5A MYL7 PKD1L1 NUDCD3 OR9A2 ACTL6B STEAP1 DBNL CYCS OR2A25 BCAP29 DAGLB ATP5MF GTF2IRD2B H2AZ2 ANLN VPS50 VSTM2A FOXP2 PIP TRAPPC14 NUP42 UPP1 SEM1 PRSS1 ZNF398 PPP1R3A INTS15 CPVL CDK6 UPK3BL1 TAS2R5 POLR1F NUP205 VPS41 EIF2AK1 SLC26A3 ARHGEF35 DTX2 CHCHD3 CLDN4 FIS1 ITPRID1 CAPZA2 INHBA HEPACAM2 PLOD3 RCC1L C1GALT1 CYP3A7 TMED4 TNRC18 AP1S1 TYW1B TMEM243 OCM ARMC10 TAS2R40 GHRHR JAZF1 SLC13A4 DPP6 TAC1 AOC1 PDK4 LHFPL3 ATP6V1F THSD7A SRPK2 SYPL1 POU6F2 AMZ1 ZNF316 AVL9 TRIP6 PLEKHA8 OR6V1 SRRT VOPP1 GPR146 GRM3 SPMIP4 RNF216 DDC PTPRZ1 CCDC146 TMEM196 CCDC126 BLVRA SLC26A5 SEC61G GNAI1 ZNF783 C7orf57 PSMC2 HOXA13 MGAM SNX8 ACTB CNTNAP2 ZNRF2 POP7 POM121C CNPY1 TEX47 GALNTL5 REPIN1 CUX1 CALCR FLNC IMPDH1 LRRC17 INMT DUS4L ANKRD7 ZC3HAV1L TMEM178B MATCAP2 IFT22 BRI3 OR2AE1 COG5 ZNF282 CALN1 TRIL MUC12 SRRM3 IL6 FZD9 IFT56 IKZF1 ANKRD61 TMEM176B INTS1 AGAP3 SKAP2 SOSTDC1 TMEM168 NCAPG2 PPIA EPHB4 TMEM130 CD36 TRPV5 FERD3L ZNF679 CNPY4 PTCD1 RBM33 ZSCAN21 GALNT17 SPDYE3 CHCHD2 NT5C3A ZNF736 TBL2 PGAM2 DGKB CYP51A1 HSPB1 CCL26 MUC3A CPED1 TARP NOD1 URGCP-MRPS24 GCK BZW2 TMEM213 GAL3ST4 SPDYE2 HERPUD2 LRGUK LAT2 PSMG3 FAM131B RNF148 CDCA7L LANCL2 CLDN15 HUS1 MMD2 TRIM56 GPNMB RP9 VGF GIMAP4 LMTK2 BRAT1 ABCB1 CEP41 GIMAP1 WIPI2 GIMAP5 TMEM229A MEPCE MBLAC1 NAT16 RASA4B TMEM139 KCTD7 SEMA3D OCM2 NXPH1 LMOD2 CUL1 BAZ1B TMEM248 NPTX2 POLR2J2 TFPI2 BUD31 AASS TCAF2 PMS2 ALKBH4 DYNC2I1 EPHB6 MDFIC SLC25A13 CBX3 VKORC1L1 ZP3 KMT2C PARP12 SAMTOR NOM1 AGR2 CTAGE8 CPA2 ZNF853 ZBED8L USP42 NIPSNAP2 PPP1R35 ASL VIPR2 CTAGE6 ZNF800 COPS6 ZC3HC1 FASTK OR2A1 ARPC1A STMP1 PHF14 KDELR2 AQP1 RSPH10B PPP1R9A CCT6A LAMB1 RPA3 ZNF786 HOXA11 ATXN7L1 STRIP2 ZNF775 PON3 ZNF107 FAM3C ORC5 FBXL13 PEG10 NUDT1 TAS2R41 SUGCT EFCAB10 HGF EVX1 STRA8 UBE2H CALU CPA5 NFE2L3 GALNT11 IMMP2L METTL2B SPDYE1 AP5Z1 CTAGE15 COL1A2 CCZ1 HBP1 ARF5 LSMEM1 CYP3A5 GNG11 DNAJB9 GARIN1B MAGI2 MTERF1 LDB3 ABCB8 HILPDA MGAM2 CALD1 MAD1L1 TMUB1 GNA12 AIMP2 ASZ1 NRF1 FSCN3 AKR1B10 MYL10 ZNF273 LSM8 FSCN1 STK31 GNB2 GPR22 MTURN AEBP1 INSIG1 AZGP1 CHN2 TAF6 PVRIG ZNF425 MRPS24 SAP25 FKBP14 CASTOR2 GARIN1A SGCE OPN1SW CDC14C CAV1 CDK14 MRPL32 FAM220A SPMIP7 RAMP3 CAV2 CPSF4 SEMA3A CLDN12 ELN TTYH3 TSPAN33 CHST12 ORAI2 ZFAND2A PLXNA4 LAMTOR4 POM121 LUC7L2 ZNF467 NEUROD6 GSAP MALSU1 TNS3 COL28A1 CCZ1B PMPCB SND1 MIOS DENND2A YAE1 ASB15 GPC2 PDAP1 PHTF2 MLXIPL DPY19L1 VPS37D FMC1 DLD DBF4 ITGB8 CAMK2B FAM20C RARRES2 CCDC71L MACC1 CHPF2 GNAT3 COBL PON1 SEMA3E FAM221A CRCP KLHL7 SBDS DNAJB6 TAS2R60 SAMD9L RALA RSBN1L SP8 TECPR1 MICALL2 POM121L12 NPVF BET1 TES MET ASB4 ZPBP ZNF713 ST7 CYP2W1 AGFG2 TCAF1 AGBL3 HOXA1 PRR15 OR9A4 TPST1 VWC2 ZAN EGFR LRRC72 TMEM209 ANKMY2 NPY GSDME ICA1 RFC2 WIPF3 SFRP4 CCL24 GIMAP6 RABGEF1 IGF2BP3 GSTK1 CYTH3 FKBP6 NRCAM ATP6V0A4 RASA4 HOXA3 BMPER KLF14 SLC37A3 HOXA5 CRYGN CYP3A7-CYP3A51P ERVW-1 CHRM2 WDR91 CYP3A43 DYNC1I1 TBX20 SDHAF3 LSM5 TAX1BP1 ZCWPW1 ADCY1 KLRG2 SP4 GPER1 GIGYF1 CLCN1 CLEC5A TMEM120A FAM185A IFRD1 SLC13A1 CPA4 ARPC1B BAIAP2L1 TRIM4 CDHR3 ZNF138 NSUN5 TAS2R39 ASB10 SPAM1 SNX13 ARHGEF5 OSBPL3 GIMAP2 AHR GTF2IRD1 PODXL ZNF789 MRPS33 KCND2 RBAK SUN3 PTN RBM28 PRSS58 PILRB ACHE SRI ABCB5 GTF2I ZNF777 HOXA2 SUMF2 TNPO3 RUNDC3B ZNF92 LFNG XRCC2 SEMA3C MCM7 FASTKD4 TSPAN12 TRIM24 GATAD1 FEZF1 ACTR3C SLC25A40 ADCK2 NAPEPLD SERPINE1 POLR2J3 GIMAP8 OR2A5 ADCYAP1R1 GET4 FBXO24 NPC1L1 CFAP69 ABCF2 RAC1 ZNF394 EN2 ZNHIT1 C7orf25 PDIA4 OR2F1 COL26A1 WASL ZNF117 ZNF680 ABHD11 NCF1 HYAL4 FAM133B PTPN12 SLC29A4 EPDR1 EXOC4 FZD1 RNF32 HDAC9 LIMK1 UNCX DLX5 CDK13 KDM7A MAFK AKR1B15 RBAK-RBAKDN MRPS17 PRRT4 MOGAT3 OR6B1 DRC11L AMPH TMEM225B PAX4 ELMO1 MUC17 SLC4A2 STYXL1 MRM2 ZNF735 EIF4H KBTBD2 GLI3 LEP SSC4D PDGFA MNX1 TYW1 UBE2D4 ESYT2 KMT2E SPDYE5 HIPK2 PSMA2 PURB TSGA13 BHLHA15 CRHR2 PUS7 FIGNL1 LRRC4 CTTNBP2 UBE3C SMARCD3 GRIFIN ZNF862 EPHA1 UBN2 TRRAP NDUFA5 TAS2R16 HNRNPA2B1 PTPRN2 ELAPOR2 PDE1C POLM RHEB NOS3 PRPS1L1 IGFBP3 CADPS2 ELFN1 POT1 FOXK1 KEL HIP1 TMEM106B AKR1D1 IQUB HOXA4 NDUFB2 CLDN3 SCRN1 HIBADH MKLN1 CYP3A4 POR CYREN GBX1 SMKR1 IRF5 CRPPA ZNF12 TSC22D4 CREB5 POLD2 RAPGEF5 TRA2A KLHDC10 OR2A12 COXFA4 NUB1 ATP6V0E2 ZNF655 FAM180A DNAJC2 STEAP4 SLC26A4 OR2F2 BBS9 RAB19 RHBDD2 AUTS2 CASD1 GPR37 ADAM22 TBXAS1 NPSR1 GIMAP1-GIMAP5 LOC728743 SPACDR CCDC136 STX1A TMEM140 TRIM50 COX19 AKR1B1 DMTF1 ATP5MF-PTCD1 UMAD1 ZNF479 KIAA1549 SNX10 POLR2J RADIL SVOPL CACNA2D1 RINT1 PNPLA8 BRAF CROT TFEC NYAP1 WDR86 TOMM7 TMEM176A DDX56 BPGM LRCH4 FMC1-LUC7L2 CLIP2 PCLO SLC12A9 TMEM184A AP4M1 STARD3NL GRID2IP RBM48 GGCT ERV3-1 CBLL1 TPK1 NME8 UFSP1 ING3 MDH2 EZH2 HOXA9 ZNF727 STK17A TAS2R4 OR2A14 ZC3HAV1 SSMEM1 ZNF746 TRPV6 CTAGE4 SPDYE8 CPA1 ABCA13 ADAP1 LRWD1 SMURF1 ZYX NACAD FBXL18 TSPAN13 ATG9B WEE2 ZSCAN25 DENND11 TMEM60 ZKSCAN5 MEOX2 BUD23 DLX6 MEST EPO GJC3 SDK1 LRRC61 COPG2 AGMO HOXA6 ZNF212 FKBP9 PIK3CG TAS2R38 DNAJC30 SPDYE6 VWDE TAS2R3 KCNH2 ASNS EEPD1 PAPOLB LRRD1 GRB10 COA1 PEX1 EIF3B KRIT1 TWIST1 ASIC3 DNAAF5 PRKAG2 SAMD9 PRKAR1B ZKSCAN1 GCC1 PSPH WNT16 PRSS2 URGCP GNGT1 TFR2 GUSB GRM8 BCL7B PRKAR2B KCP GPR85 ZNF716 C7orf33 AGK HOXA10 CREB3L2 SSBP1 SHH MOSPD3 NOBOX SOFU1 NAMPT PAXIP1 THAP5 STAG3 ZNF3 PCOLCE CFTR ZNF804B ARL4A STEAP2 PHKG1 DGKI SMO YKT6 SUN1 DNAH11 MKRN1 ZNF277 KPNA7 SLC35B4 MYO1G ACTR3B

Column: DataSheet_3.xlsx-Table_S3_MGCS2_amp_genes-17q25_3
Genes (277): LLGL2 SOCS3 DNAH17 PECAM1 USH1G CYBC1 DCAF7 FBF1 POLG2 PRCD SLC38A12 SMURF2 JPT1 BPTF CPSF4L MAP3K3 CSH2 CHMP6 ARSG HEATR6 CDR2L PYCR1 KCNJ2 RPS6KB1 LRRC37A3 WIPI1 LIMD2 UNC13D ENPP7 SSTR2 CBX4 NT5C ATP5PD H3-3B FASN NPTX1 PRKCA SCN4A TEN1 MED13 SPHK1 SUMO2 CD300LB MRC2 TIMP2 C1QTNF1 CDK3 MXRA7 FOXJ1 TMEM94 GPR142 PPP1R27 GNA13 ENGASE CSNK1D KCTD2 FN3KRP GCGR MAP2K6 MCRIP1 KIF19 HID1 SDK2 UBE2O GRIN2C FOXK2 RECQL5 MRPL38 NUP85 TSPAN10 RHBDF2 GALR2 C17orf58 NPB GH1 TBX4 AMZ2 TMEM235 MYADML2 KCNJ16 CD300LD CD300A CARD14 NHERF1 OTOP2 RPL38 ACOX1 ARHGDIA GH2 CACNG5 RNFT1 USP36 GALK1 ABCA5 RPTOR CD300E CEP295NL SLC25A10 RFNG CD300LF AANAT TBX2 RAC3 BCAS3 CDC42EP4 QTGAL AFMID EFCAB3 MTNAP1 DDX5 OXLD1 CYB561 CACNG4 HGS PITPNC1 PVALEF ACTG1 ACE P4HB JMJD6 TLK2 ENDOV ANAPC11 MGAT5B GAA NDUFAF8 BIRC5 RNF213 ASPSCR1 SAP30BP NPLOC4 RGS9 METRNL CACNG1 RAB40B TNRC6C MFSD11 EVPL UTS2R VCF1 SLC16A6 TK1 OGFOD3 ZNF750 WBP2 SGSH SLC16A3 FDXR SRSF2 BAIAP2 TACO1 CD300C TBC1D16 SMARCD2 MAFG CA4 FTSJ3 MIF4GD BAHCC1 CEP95 INTS2 BTBD17 BRIP1 EXOC7 MRPS7 SMIM5 CD7 LRRC45 APPBP2 LMTK1 GGA3 NOTUM CCDC137 HELZ AXIN2 PSMC5 SLC16A5 DNAI2 FAAP100 RBFOX3 GRB2 KCNH6 IL40 CEP131 PPM1D CCDC47 PSMD12 TSEN54 PDE6G CENPX TMC6 FAM20A NOL11 CBX8 ST6GALNAC2 SYNGR2 CASKIN2 SLC38A10 RNF157 ARL16 COG1 GPS1 CEP112 NACA2 USP32 APOH ABCA10 FN3K MILR1 PRR29 CCDC57 ALYREF TEX19 MRPL12 TRIM65 TUBD1 FADS6 TMC8 CCDC40 DCXR SLC26A11 FSCN2 SLC25A19 HEXD CSH1 TBCD METTL2A PRKAR1A SOX9 CYGB TEX2 ICAM2 MRPL58 METTL23 SRP68 TRIM47 SLC39A11 ERLN ITGB4 ABCA8 KPNA2 TTYH2 UBALD2 ERN1 SIRT7 NAT9 PRPSAP1 RAB37 TEPSIN ABCA9 CANT1 GPRC5C CD79B EIF4A3 DUS1L CBX2 QRICH2 SECTM1 LGALS3BP DDX42 ARMC7 ABCA6 UNK CHCT1 SEC14L1 TANC2 CYTH1 MYO15B CSHL1 NARF PCYT2 OTOP3 WDR45B STRADA PGS1 ZACN ST6GALNAC1

Column: DataSheet_3.xlsx-Table_S3_MGCS2_del_genes-1p36_31
Genes (79): CHD5 KIF1B CORT FBXO2 PGD CAMTA1 MTOR ICMT CLCN6 NOL9 RPL22 DNAJC11 AGTRAP KLHL21 TNFRSF9 UTS2 CTNNBIP1 PLEKHG5 C1orf167 ZBTB48 ENO1 MTHFR HES2 MAD2L2 FBXO44 TNFRSF1B PHF13 TAS1R1 RERE GPR157 FBXO6 H6PD GPR153 HES3 NMNAT1 KCNAB2 SLC2A7 DISP3 LZIC PIK3CD CIROZ SLC45A1 DRAXIN ACOT7 CASZ1 TARDBP DFFA CENPS-CORT PLOD1 SLC25A33 ESPN RNF207 SLC2A5 NPPB PEX14 CLSTN1 TMEM201 PER3 TNFRSF8 CA6 KIAA2013 UBE4B ANGPTL7 NPPA MIIP THAP3 TNFRSF25 RBP7 VAMP3 CENPS EXOSC10 MASP2 PARK7 SPSB1 SRM MFN2 UBIAD1 ERRFI1 NPHP4

Column: DataSheet_3.xlsx-Table_S3_MGCS2_del_genes-3p14_3
Genes (23): APPL1 FLNB CFAP20DC ASB14 RPP14 SPATA12 FAM3D PDHB DENND6A ARF4 ABHD6 FHIT IL17RD ACOX2 HESX1 KCTD6 PDE12 DNASE1L3 ARHGEF3 PXK DNAH12 SLMAP FAM107A

Column: DataSheet_3.xlsx-Table_S3_MGCS2_del_genes-1q42_12
Genes (239): NVL CAPN9 GJC2 ESRRG CATSPERE CCDC185 PCNX2 ERO1B PACC1 RAB4A NUP133 PRSS38 ZNF124 CNST OR2T2 RNF187 EXOC8 FH DRC8 RAB3GAP2 ANGEL2 BECN2 CENPF FAM177B ARF1 IBA57 GALNT2 VN1R5 DESI2 OR2T33 KMO DTL DNAH14 NID1 LEFTY1 CNIH3 GREM2 TSNAX KCNK1 FLVCR1 OR2L8 OR14I1 TATDN3 CDC42BPA OR2L5 MIA3 WDR26 NTPCR C1orf115 SDCCAG8 GNPAT COA6 RBM34 OR2T34 MIXL1 GCSAML PARP1 WNT3A TFB2M EDARADD OR2G3 SLC30A1 OR2M4 STUM H3-4 ARID4B LPGAT1 HLX CAPN2 RRP15 OPN3 RPS6KC1 MRPL55 OR2B11 SDE2 MAP3K21 VASH2 URB2 RHOU ZNF678 WDR64 ZNF496 OR11L1 SPMIP3 SLC35F3 PROX1 OBSCN LYPD8 OR2T6 PTPN14 FMN2 EGLN1 SLC30A10 KIF26B LGALS8 PGBD5 OR2M7 EPHX1 AIDA GUK1 OR2T10 PLD5 CHRM3 GPATCH2 OR2M2 ARV1 OR2T35 LEFTY2 HNRNPU PSEN2 DUSP10 CNIH4 TLR5 OR2AK2 RGS7 CEP170 AHCTF1 DEGS1 OR2G6 HEATR1 LIN9 ITPKB TRAF5 OR1C1 PYCR2 EPRS1 DISP1 GARIN4 H2BC26 NLRP3 MTR H2AC25 CCSAP SPATA45 LBR IRF2BP2 KCTD3 NENF OR2L13 KCNK2 COX20 SMYD3 TARBP1 FBXO28 EXO1 ABCB10 USH2A GNG4 ZNF670 ENAH OR14C36 RCOR3 TRIM67 SH3BP5L ZNF695 TRIM11 TGFB2 AKT3 OR2M3 JMJD4 PPP2R5A GGPS1 TTC13 RD3 TBCE OR2T11 ZNF672 TAF1A SNAP47 PGBD2 ZNF692 ACBD3 OR2T12 OR14A16 ZNF669 BATF3 INTS7 OR2T4 OR2T5 IARS2 COG2 OR13G1 OR2L2 SPATA17 MARK1 FSAF1 ATF3 TOMM20 NEK2 BROX OR2T29 CHML OR2W3 LYPLAL1 AGT TRIM58 SUSD4 KCNH1 SRP9 NSL1 OR2T1 SIPA1L2 OR2T3 OR2L3 BPNT1 OR6F1 C1orf198 TAF5L TRIM17 WNT9A OR2C3 MAP10 SCCPDH C1orf35 MAP1LC3C ADSS2 COQ8A ZBTB18 TMEM63A ACTN2 RYR2 H3-3A LYST OR2G2 MT1HL1 OR2M5 DISC1 SMYD2 OR2T27 B3GALNT2 CAPN8 ACTA1 GPR137B HHIPL2 ZP4 OR2T8 TP53BP2 SPRTN FAM89A
